Paper: PMC13597553
Gene lists read by software from the paper's tables and supplementary files (Rummagene). Names were converted to human gene symbols, whatever the organism studied; row order is not kept.

Column: v1.xml-Table_2-Mutations
Genes (29): SRSF2, SF3B1, WT1, PTPN11, ZRSR2, STAG2, CSF3R, JAK2, DNMT3A, U2AF1, CUX1, IDH2, NPM1, NRAS, BCORL1, RUNX1, GATA2, PHF6, KRAS, NOTCH1, ETV6, TET2, CBL, BCOR, IDH1, TP53, ASXL1, SETBP1, EZH2

Column: 277_2026_7145_MOESM1_ESM.docx-1-Mutations
Genes (24): NOTCH1, ZRSR2, JAK2, KRAS, RUNX1, IDH2, CBL, U2AF1, NRAS, SF3B1, WT1, PTPN11, BCOR, NPM1, GATA2, IDH1, TET2, SETBP1, EZH2, SRSF2, PHF6, BCORL1, STAG2, DNMT3A

Column: 277_2026_7145_MOESM1_ESM.docx-4-Mutations
Genes (25): BCORL1, KRAS, SF3B1, SRSF2, RUNX1, ZRSR2, BCOR, WT1, EZH2, SETBP1, STAG2, NPM1, TP53, PHF6, IDH2, DNMT3A, PTPN11, TET2, IDH1, JAK2, CBL, GATA2, NRAS, U2AF1, ASXL1

Column: 277_2026_7145_MOESM1_ESM.docx-8-Mutations
Genes (12): RUNX1, IDH2, NPM1, TET2, BCOR, NOTCH1, KRAS, ASXL1, NRAS, SRSF2, TP53, DNMT3A

Column: 277_2026_7145_MOESM1_ESM.docx-12-Mutations
Genes (13): TET2, BCOR, DNMT3A, SRSF2, IDH1, STAG2, NPM1, TP53, NRAS, ASXL1, RUNX1, PTPN11, IDH2

Column: 277_2026_7145_MOESM1_ESM.docx-16-Mutations
Genes (30): PTPN11, NPM1, GATA2, STAG2, SRSF2, U2AF1, WT1, BCOR, ATRX, NRAS, IDH1, DNMT3A, CUX1, NOTCH1, JAK2, TET2, SF3B1, TP53, IDH2, CBL, RUNX1, ETV6, KRAS, PHF6, ZRSR2, CSF3R, BCORL1, ASXL1, SETBP1, EZH2
